Paper: PMC6985231
Source: Rummagene, which extracts columns of genes from supplementary tables. Genes are given as human symbols even where the study used another organism, and not in the table's order.

Column: 41467_2019_13939_MOESM7_ESM.xlsx-SF_7-FIGURE_S7
Genes (6): CCL2, CSF2, CXCL1, IL10, IL1B, IL6
